Paper: PMC9652705
Source: Rummagene, which extracts columns of genes from supplementary tables. Genes are given as human symbols even where the study used another organism, and not in the table's order.

Column: JCB_202201137_TableS1.docx-0-Human_ortholog
Caption: with GFP and overexpressing these constructs in Drosophila S2R+ cells (Fig. 1 A and **Table S1**)  a list of candidate genes examined for the mitochondrial enrichment of their protein products when overexpressed in Drosophila S2R+ cells (Fig. 1 A)  Click here for additional data file
Genes (34): APEX1, APLF, DDX5, DNA2, ERCC1, ERCC4, FANCI, FANCL, FEN1, GEN1, MCM8, MCMDC2, MEIOB, MMS19, MRE11, MUS81, NHEJ1, NSMCE1, PARP1, PIF1, PNKP, RAD1, RAD51, RAD51C, RAD51D, RAD54L, RECQL5, SLX4, TDRD3, WRN, XPA, XRCC3, XRCC4, XRN1
